Paper: PMC11054834
Gene lists read by software from the paper's tables and supplementary files (Rummagene). Names were converted to human gene symbols, whatever the organism studied; row order is not kept.

Column: pharmaceuticals-17-00429.nxml-Table_1-Target_Acronym
Genes (20): ABCB1, ABCG2, AGT, CCND1, CDK4, CDKN1A, FASN, FOS, GCG, HMOX1, HSP90AB1, IL1A, IL1B, JUN, MAPK3, MYC, NR3C1, PARP1, PPARG, PTGS2
